Paper: PMC4100176
Source: Rummagene, which extracts columns of genes from supplementary tables. Genes are given as human symbols even where the study used another organism, and not in the table's order.

Column: ijms-15-10724.pdf-8-Locus
Genes (20): B2M HLA-A IL18 ITGB1 KLRC1 KLRC2 KLRC3 KLRC4 KLRD1 LAT MAP2K1 MAPK3 PAK1 PIK3CA PIK3R1 PTK2B PTPN6 RAC1 SYK VAV1
